Paper: PMC9377669 (part 4 of 9)
Gene lists read by software from the paper's tables and supplementary files (Rummagene). Names were converted to human gene symbols, whatever the organism studied; row order is not kept.

Column: tx1c00392_si_002.xlsx-Dextrometh-ZNF503
Caption: tx1c00392_si_002.xlsx
Genes (647): UBE2QL1, S1PR3, TNFRSF11B, SERPINE2, JAKMIP2, DTNA, MYC, IGFBPL1, NRK, AP1AR, ANXA1, H2BC5, SLC38A4, MED18, ZNF107, CALB1, ANKLE1, EDAR, DESI2, FAT3, MKX, SOX2, CRYBG1, HOXD1, HNRNPU, CHST15, SLC1A2, FBXO22, ZDBF2, MT1HL1, TTC39B, CLMP, RET, LTN1, EED, G0S2, ATRX, CHAC1, DMRT1, GABRB2, VDAC3, ASPM, H1-3, SUPT16H, MYRFL, LIFR, CCNA1, SMG1, SMARCA2, LEFTY2, KIF1A, CLDN11, NCAM1, LRCH2, ZFP64, TSC22D3, CCDC18, DST, LIN7A, TRIM9, ZNF311, ETV1, SPRY4, TMEM150C, RUNDC3B, DNAJC15, ZEB2, PLEKHH2, PCDH8, JMJD1C, OSBPL8, LEF1, PPP4R4, STOX1, MEIOC, UNC93A, ST6GAL2, DKK1, CDK6, CADM2, PCDH17, STC2, KCNT2, TET2, EGR3, DHRS2, LAMP5, HS6ST2, CDH11, SCNN1G, CDA, NAALAD2, SLC25A13, MAFF, PITX2, ZNF703, ALG5, ATP6V0A4, SREK1, MAMDC2, PRICKLE1, GATA4, ZDHHC21, PRKAA2, HOXA5, HPGD, CALCB, CCR7, CHD2, SEMA6A, PNMA2, FZD1, CCN2, CLGN, IQCH, SLC30A1, ARMH4, ATP1B3, PLEKHA2, SKIC3, CBL, TNFAIP6, FST, OGFRL1, RERG, LIMCH1, SLIT2, APELA, MPPED2, MT2A, SPRY2, MACC1, EGFL6, LY75, ANOS1, RGS16, ID1, EDNRB, CALCR, MYCT1, DUSP4, UNC5A, PHLDA2, HOXB2, PLPPR4, MOBP, MT1X, BRIP1, FILIP1L, ARX, TIMP3, KIF21A, PLAT, EML1, THBS2, GABRA5, TRIB3, PRKCB, ABAT, TMF1, FAR1, TBC1D32, MSX1, P2RY1, WIF1, ID4, IGFBP7, GUCY1B1, GATM, SULF2, TMEFF2, SFPQ, HUNK, TENM2, NRIP1, TNMD, CTHRC1, APOBEC3B, ZIC1, FGF19, PAWR, PAPLN, ABCA1, CNTNAP2, GDF15, ZNF480, DCLK1, TMEM33, TFPI2, ACTC1, PAX3, EEA1, CTCFL, VSNL1, HOXB1, TRDMT1, FBXL13, NHLH2, SMIM10L2A, RARB, EPAS1, NRXN3, CFAP95, ZNF770, KLF4, CLCN5, ADAMTS18, RUFY2, COLEC12, ELMOD1, ZBTB10, ARHGAP29, RBMS3, PRRX1, STC1, DMXL1, HAS2, FGF8, CYP26A1, FGD4, INSM1, DUSP5, TBXT, EOMES, TM6SF1, LYPD1, HERPUD1, MFAP3L, FBXL14, GSAP, EGR1, LZTS1, IFI16, CDX2, ABHD12B, LY6G6D, JUN, TNFSF9, BCL6, DSC2, SCIN, MT1H, TAFA2, VMA21, NEFM, GPR83, DACH1, PCSK9, YBX3, RSF1, ZCCHC7, FAM76B, ME1, DDX17, KIF14, IRX1, MEGF10, DYNC1I1, TEX15, VEGFA, C5orf24, PLCL2, PRR14L, MIXL1, ZFR, ST8SIA1, JCAD, SOCS1, TCAF1, NANOG, DAZL, THBS1, TAC1, DNER, CST1, THRB, ATF5, PDZRN3, DHRS3, CDX1, SP8, NAA30, ZNF117, CNTN1, FOSL1, CFAP96, RSPO3, TAFA4, PRELID2, SKIDA1, SKAP2, MICU3, B3GALNT1, VIL1, EPHA4, PANK2, ZNF385C, HOXA3, ETV5, RIN2, PUS7L, PHLDB2, WDR17, GOLGA4, HAS3, RHOB, NCKAP1, SEMA3C, PPP1R3B, THAP9, CCT4, GADD45B, AFF4, AFDN, BMP2, PCDH7, NTRK2, RPL14, KRT19, IFRD1, RESF1, HMGCS1, RPS11, FGF2, NIPBL, CXCL14, ZCCHC12, DLX5, TAP2, NPL, LMO3, SH2B3, PTGER4, DSEL, ENC1, TMTC3, PRSS35, PLXNC1, TNF, CTH, GAS1, RORA, WDR72, NODAL, EIF5B, PYY, LAYN, RBM24, AFF3, FGF21, AGTPBP1, HTR7, RAC1, NRXN1, NEK3, GADD45G, ARRB1, RASEF, IL15, MDM2, GLB1L3, SLITRK4, BOD1L1, OTX2, AMIGO2, BCLAF1, HOXB8, ESCO1, FILIP1, DLX6, DLK1, SAMD4A, SERPINB1, DIO2, PDLIM3, ELOVL2, ALG10B, PRNP, CREB5, NKTR, IL17RD, ACSL1, ELAVL3, SOX3, VPS13A, DDIT3, GPM6A, HOXB3, GTSF1, FOXG1, GABBR2, TRIM22, H1-4, NSL1, AURKA, FGF4, RGMB, ABCG1, ACTG2, FAM13C, NKX1-2, FAM167A, PAQR9, SLC12A1, ANO4, CXCR4, INHBE, NFE2L3, AREG, TTC3, CCDC88A, PLAGL1, CALCA, MEIS2, MSX2, PCDH18, FAM162A, RASSF4, SLC7A11, DLGAP1, PHLDA1, KCTD16, ZNF681, KNL1, LEFTY1, CXCR2, HINT3, TAGLN, KMT2A, PLA2G4A, RBM20, MATN3, HRK, METTL9, SERPINE1, FOXA2, LRRC3B, CFAP97, ZNF91, LRAT, SYT1, PPFIBP1, GPAT3, SLC16A7, PRDM5, ANXA3, GPRIN3, STON2, PHACTR2, MT1G, HHEX, ETV4, GULP1, CXCL6, PTGR3, PSMA5, CCDC186, WNT5A, VWA5B1, PGK1, LIX1, FGFBP3, TMEM170B, FGF18, IGFBP3, L1TD1, SHISA3, DUSP6, ADGRG6, CCL26, AKR1C3, MAFB, NLGN1, MGARP, TBX3, NIBAN1, SOX9, PIK3C2A, GNAL, FSD1L, SLC18A2, ACTA1, TNFRSF19, TNFSF11, SMCHD1, PROX1, H1-2, TRH, CBX4, RAB39B, EEF1D, SLITRK5, CUZD1, RABGAP1L, CENPF, MZT1, G3BP1, XK, SFRP2, PCSK1, TSGA10, SELENOP, ST8SIA4, NEFH, ESYT2, MRPS15, WNT8A, SERPINB9, NPTX2, PRRC2C, NR5A2, DKK4, GDF3, ZNF75D, SLC16A3, DDIT4, PREX2, BOLA2, C11orf96, KRT38, WLS, VCAN, SSTR1, LHFPL6, CPM, ZMYM2, GEN1, NASP, SYNE2, ARHGAP24, CENPE, DLG1, NEDD9, ANKRD37, TFAP2A, SFRP1, GAD1, ETS1, SHISA2, API5, MINDY2, REL, LPAR6, FOXP2, HSPA2, EIF4G3, ANKRD12, RTKN2, SPP1, DUSP9, PCDH10, CYP1B1, KLHL14, SP5, LRATD1, WDHD1, LRRC2, RASSF8, PATJ, SATB2, ADGRV1, APCDD1, ZNF638, MORF4L2, BDP1, HTR1D, MAP7D2, B3GALT5, GAL, TTC29, HOXA1, PCK2, RBAK, KIF26B, MT1E, SMIM43, MMP16, PAG1, SLC1A4, PRTG, SLC39A8, LAMP3, CH25H, FEZ1, RAB3IP, NFE2, NUCKS1, MAP2, ADGRG2, ZFPM2, ALDH1L2, BHMT, PGAP1, ERVH48-1, FSTL5, TWIST1, CCDC92, IER3, CD44, EPHB1, PARL, TMCC3, CDK1, STYX, KDR, HEY1, VGLL3, SFN, COL6A1, WNT5B, HEATR1, STMN2, FLT1, LCK, ACKR3, ETS2, DDX6, FOS, AQP3, PNN, RPL37A, B3GNT7, RPAIN, FUT9, CEP290, OPRK1, TPR, TSHZ1, DPP10, ZNF711, PRDM1, HEATR3, VLDLR, ABCG2, FAM111B, SLC10A4, VWDE, FZD3, UBE2D3, MBNL3, CACNA2D1, PTCHD1, GREB1L, FZD10, PLAAT1, CEBPB, ARID5B

Column: tx1c00392_si_002.xlsx-Ranitidine-ZNF503
Caption: tx1c00392_si_002.xlsx
Genes (643): FAM111B, FSD1L, FEZ1, IGFBPL1, GAL, HOXD1, PHLDA1, KIF14, HAS2, AQP3, LCK, RESF1, FZD1, RTKN2, TMTC3, BOLA2, SMIM43, HMGCS1, PYY, GABRA5, CXCL6, SERPINB1, CST1, STMN2, API5, HOXB8, AGTPBP1, ADAMTS18, HEY1, CDH11, ZDBF2, THAP9, CCDC186, SOX9, RARB, JCAD, NRK, GPAT3, TENM2, PNISR, CYP1B1, DDX17, SPP1, CLDN11, LEF1, BDP1, MEIOC, MED18, ELAVL3, PRRX1, IFI16, TSHZ1, OSBPL8, CYP26A1, HERPUD1, RGMB, FGF19, UBE2QL1, SPRY4, VWA5B1, MAP2, PLCL2, BRIP1, APELA, DTNA, MEGF10, DKK4, ZNF703, CDX1, TAC1, SLC16A7, NRXN1, BCL6, ACTC1, KLHL14, CPM, MT1E, ABCG1, MICU3, WDR17, H1-4, TMF1, TCAF1, SOX3, ARHGAP29, DLX6, ZNF91, THBS1, DDX6, ME1, GSAP, UNC93A, SERPINB9, DUSP9, PRTG, APOBEC3B, SKAP2, SSTR1, NAA30, PGK1, SULF2, TMEM150C, WNT5B, SMCHD1, TMCC3, HHEX, ABHD12B, MEIS2, MAFB, CTH, LRRC3B, FOXA2, AKAP9, PRNP, LIN7A, NSL1, ETS1, MYRFL, CCNA1, ETV4, AKR1C3, HAS3, S1PR3, RUNDC3B, GEN1, SPRY2, SERPINE2, LEFTY1, CCDC92, LAMP3, RERG, ANXA3, TFPI2, MANEA, STOX1, AFDN, PUS7L, PLAAT1, FAM162A, NODAL, TRIM9, OTX2, HEATR1, DAZL, GPM6A, SOCS1, ZNF718, FSTL5, ENC1, CACNA2D1, ZNF480, EPHA4, HS6ST2, SLC38A4, HSPA2, CCN2, CFAP95, MACC1, OGFRL1, WDHD1, TTC3, SFRP2, SOX2, PLPPR4, SEMA6A, TAFA4, TSC22D3, ZMYM2, NTRK2, PATJ, ZCCHC7, EGR3, TIMP3, NANOG, CHD2, CHAC1, CCT4, PDLIM3, ZFR, CDK6, PNN, PSMA5, INHBE, ZNF682, FGF2, LIMCH1, ZNF638, WDR72, MBNL3, SREK1, SEMA3C, DYNC1I1, PPP1R3B, SMARCA2, DSC2, KRT19, DPP10, LIX1, ABAT, PROX1, FILIP1L, PRKAA2, CCL26, H1-2, COLEC12, PAWR, ETS2, ZDHHC21, SLITRK4, CALB1, MYCT1, SMIM10L2A, KRT38, LPAR6, GADD45B, SYT1, DHRS3, SFN, RSPO3, TAP2, TRIB3, HOXB2, PREX2, MSX1, IFRD1, PTCHD1, RPL14, LYPD1, IL15, PCDH17, MYC, TBX3, PDZRN3, FAM13C, DSEL, FAM76B, SLC7A11, TRMT10A, ETV5, MT2A, PLXNC1, ANXA1, TNMD, DCLK1, PCDH7, VCAN, RHOB, FST, SLC1A4, PHLDA2, KIF26B, CHST15, TNFRSF19, TAGLN, MT1HL1, NASP, XK, GOLGA4, VPS13A, YBX3, HPGD, TSGA10, GATM, CNTN1, RORA, SCNN1G, LIFR, INSM1, NLGN1, RPAIN, ST8SIA1, DDIT4, SATB2, MT1X, NPTX2, ATRX, AREG, FOS, EIF4G3, IER3, AMIGO2, H1-3, ADGRG2, B3GALT5, HOXB3, ZNF430, RAB39B, DLGAP1, RBM24, ARHGAP24, PCDH8, TTC39B, HEATR3, CCDC18, KDR, MDM2, MAFF, BMP2, EED, NCAM1, SLC30A1, ZNF311, VDAC3, G0S2, CCR7, ANOS1, ZNF385C, FBXL14, RET, PRDM1, CTCFL, WNT8A, BOD1L1, PNMA2, SHISA3, VGLL3, ZNF770, PHLDB2, PRDM5, PTGR3, ANKLE1, GREB1L, VMA21, NEK3, DKK1, ARID5B, RASEF, ST8SIA4, EDAR, BHMT, SLC16A3, LY75, EML1, MGARP, TPR, ZEB2, PLAGL1, ACTG2, HOXA5, OPRK1, RAB3IP, CLMP, GULP1, DUSP4, CLCN5, HNRNPU, TET2, ZNF107, EGFL6, EOMES, GABBR2, SLC1A2, NPL, HOXA3, DLK1, PCK2, ANKRD37, FZD3, ANKRD12, MFAP3L, TTC29, PITX2, KLF4, PRELID2, L1TD1, ID4, PAPLN, H2BC5, MAMDC2, MPPED2, FAT3, TNF, NEFH, WIF1, ABCA1, GLB1L3, GNAL, DIO2, NAALAD2, FAM167A, ACTA1, WNT5A, DLX5, DUSP6, PCSK1, RAB30, RIN2, CFAP97, MINDY2, CUZD1, NUCKS1, METTL9, ID1, HTR1D, GABRB2, GPR83, SH2B3, LPAR4, SLC18A2, CDX2, HOXA1, PGAP1, DESI2, TMEM170B, NRIP1, DST, PCDH18, TNFSF9, TM6SF1, SLC39A8, CHD9, MSX2, TBC1D32, EPHB1, GDF15, VWDE, HRK, PLAT, PAX3, PAG1, RPL37A, FOXG1, KIF21A, VSNL1, FGF18, SP5, STC1, MATN3, DACH1, RUFY2, ACSL1, SYNE2, RPS11, ZNF681, NRXN3, VIL1, TNFRSF11B, ADGRV1, CEBPB, CRYBG1, MIXL1, GPRIN3, WLS, FGF4, TLE4, UBE2D3, EPAS1, ELMOD1, SCIN, FGFBP3, TAFA2, CALCA, ADGRG6, ZBTB10, SLC25A13, SFRP1, MAP9, DUSP5, ATP1B3, SHISA2, RBAK, MORF4L2, COL6A1, EEA1, NIBAN1, TWIST1, ZNF711, NCKAP1, PRSS35, LRRC2, PIK3C2A, AURKA, LTN1, FBXO22, LZTS1, TBXT, CLGN, PLA2G4A, PAQR9, IQCH, CBX4, GTSF1, ZNF75D, G3BP1, RBM20, KCTD16, FAR1, TEX15, MAP7D2, FOSL1, EIF5B, NKTR, CH25H, VEGFA, PHACTR2, CTHRC1, FGF21, PCDH10, B3GALNT1, RSF1, ARX, KNL1, CFAP96, CNTNAP2, SLC10A4, ETV1, ARMH4, DMXL1, ZIC1, PRKCB, CDA, TNFAIP6, RBMS3, FGD4, LRATD1, FGF8, FBXL13, PCSK9, SMG1, TRH, RGS16, NR5A2, HTR7, CENPE, DNER, STC2, ATP6V0A4, REL, MRPS15, PRRC2C, LY6G6D, FANCB, NEFM, LRCH2, CXCL14, SLC12A1, RABGAP1L, SAMD4A, FLT1, ACKR3, TMEFF2, CEP290, NFE2, PRICKLE1, GAD1, SLIT2, FUT9, PANK2, TFAP2A, ANO4, RSRP1, ASPM, MT1G, RORB, DHRS2, BCLAF1, EDNRB, JUN, SKIC3, STON2, ZFPM2, RASSF4, GAS1, NIPBL, GATA4, AFF4, HUNK, DNAJC15, FZD10, FILIP1, TNFSF11, ALDH1L2, CALCR, AP1AR, ST6GAL2, STYX, TRDMT1, IGFBP7, APCDD1, CREB5, RAC1, CXCR4, DMRT1, ELOVL2, LAYN, ARRB1, TRIM22, GADD45G, LAMP5, DDIT3, HINT3, GDF3, IRX1, RBM41, NEDD9, PLEKHA2, PTGER4, NHLH2, AFF3, B3GNT7, ESYT2, ZNF117, SFPQ, MKX, SKIDA1, SLITRK5, CXCR2, C11orf96, PPP4R4, LHFPL6, NFE2L3, MMP16, ERVH48-1, SERPINE1, EGR1, LRAT, ALG10B, CENPF, THBS2, MOBP, NKX1-2, CCDC88A, THRB, CD44, PLEKHH2, ATF5, JMJD1C, UNC5A, SELENOP, VLDLR, EEF1D, KIF1A, CDK1, ABCG2, LEFTY2, ESCO1, P2RY1, IGFBP3, HOXB1, PRR14L, MT1H, MZT1, LMO3

Column: tx1c00392_si_002.xlsx-TSA-ZNF503
Caption: tx1c00392_si_002.xlsx
Genes (647): CBL, TAC1, CHD2, BOLA2, SMIM10L2A, CLMP, ADAMTS18, SEMA3C, HOXD1, NAALAD2, LZTS1, MAFF, MT1G, GDF3, SERPINB9, GADD45G, EDAR, MKX, ABCG2, SLIT2, MT1HL1, HOXB1, HPGD, ATRX, ABAT, FBXL13, PPFIBP1, PANK2, FAM13C, NSL1, PAX3, GREB1L, DDX17, EGR3, METTL9, DMXL1, SKIDA1, AGTPBP1, KCTD16, ZEB2, SOX9, WNT5B, CBX4, ANXA1, ZNF311, ALDH1L2, BHMT, SLC7A11, FEZ1, NRXN3, SFRP2, PROX1, CYP1B1, VEGFA, SOX3, GLB1L3, G0S2, RUNDC3B, PHACTR2, FAT3, PHLDA2, ARX, GUCY1B1, KIF14, RBM41, LRCH2, LRATD1, RABGAP1L, AQP3, EED, CXCL6, PTGER4, FGFBP3, TBXT, GABRB2, B3GALNT1, ARMH4, CALCR, NODAL, MOBP, MAP2, FGF18, PCDH7, H2BC5, DLX6, CXCR2, ETS1, TNFSF11, TM6SF1, RAB3IP, LPAR4, ZDBF2, BOD1L1, ESCO1, PAWR, SMIM43, HHEX, ST8SIA1, WDR72, UNC93A, GPR83, NEDD9, ABCA1, HOXA1, RPL14, PCDH17, TIMP3, N4BP2, CALCA, LIN7A, THBS1, GABBR2, MATN3, PRSS35, VWDE, ETV5, RBAK, FGF8, SLC10A4, FUT9, EPHB1, SP5, RPS11, SMARCA2, MSX2, SPRY4, PRELID2, RSPO3, THAP9, MYRFL, TNFSF9, RUFY2, IL15, PREX2, RGS16, GULP1, ZNF703, NFE2L3, NRXN1, DESI2, ATF5, DLGAP1, PATJ, VGLL3, ZBTB10, APCDD1, EIF5B, SREK1, FSD1L, ZNF718, PNMA2, CCL26, MGARP, GAS1, FOSL1, NHLH2, P2RY1, CDK6, HS6ST2, PLK2, CTCFL, UNC5A, IQCH, SOCS1, FAR1, SYT1, MEIOC, ELAVL3, RPL37A, SLC1A4, FGD4, CST1, GPAT3, DCLK1, LY6G6D, TMEFF2, ENC1, PLEKHH2, SSTR1, ZNF385C, RBM20, ACTC1, NIPBL, HOXB3, ADGRG2, HAS2, SPRY2, STON2, PCK2, B3GNT7, ANKRD12, FOS, TAP2, DDX6, MANEA, HUNK, PPP1R3B, FANCB, ZNF770, ID4, TENM2, CFAP95, CCDC18, PRDM1, THRB, EIF4G3, DUSP9, VIL1, SLC12A1, APELA, CRYBG1, CHAC1, DKK1, STYX, HOXB2, FZD3, NFE2, PCSK9, CD44, ANXA3, KIF21A, FBXO22, FZD1, ERVH48-1, GNAL, ARRB1, CEP290, TNMD, LTN1, ASPM, PLPPR4, DDIT4, LIFR, STC2, RGMB, LIMCH1, MSX1, CDX2, NTRK2, CUZD1, TMF1, DLX5, GAD1, CDX1, CCT4, TTC29, SLC25A13, MAP7D2, ACKR3, DUSP6, TMEM150C, CLGN, MYC, TNFAIP6, PRNP, PRKCB, BDP1, LEFTY1, CDA, LIX1, YBX3, SMCHD1, LMO3, ABCG1, TRIB3, EEA1, NEK3, AKAP9, ID1, ACTA1, GOLGA4, AP1AR, APOBEC3B, ABHD12B, ANKLE1, AFDN, TAFA4, ZNF638, ARID5B, CCN2, CCR7, KLHL14, MPPED2, ACSL1, FGF2, TNFRSF11B, ETV1, RPAIN, STC1, NPL, IFRD1, LAYN, FAM76B, PLA2G4A, DMRT1, KRT19, PPP4R4, ARHGAP29, CXCR4, LRRC2, TSHZ1, EOMES, MIXL1, NCKAP1, GATA4, WIF1, CTHRC1, GPRIN3, BCLAF1, GATM, GADD45B, VDAC3, DHRS3, CCDC88A, RERG, MBNL3, LPAR6, PNN, LEF1, H1-3, MINDY2, HSPA2, NEFM, PRR14L, DUSP5, WLS, DYNC1I1, SFRP1, PCDH10, ZFR, HEY1, INSM1, C11orf96, EGR1, CXCL14, DACH1, DLK1, SLITRK4, DTNA, STMN2, ZDHHC21, MEIS2, COL6A1, HRK, CNTNAP2, PITX2, L1TD1, NPTX2, EPAS1, KNL1, ZCCHC7, SAMD4A, PHLDB2, TEX15, ELMOD1, SEMA6A, MDM2, WNT5A, NIBAN1, MZT1, HAS3, PGAP1, NRK, ANO4, IGFBP7, CLDN11, HEATR1, DNER, ATP6V0A4, NCAM1, TTC3, AMIGO2, CFAP96, PHLDA1, ZMYM2, PRRC2C, EGFL6, AKR1C3, DIO2, FBXL14, JUN, AFF4, PUS7L, PCDH18, RESF1, NKTR, SATB2, THBS2, TWIST1, JCAD, TLE4, UBE2QL1, RBM24, PNISR, CCDC92, PLAT, CALB1, CCNA1, FGF19, PCDH8, FAM111B, FSTL5, EPHA4, HOXB8, HEATR3, MRPS15, CHD9, LEFTY2, FILIP1, RAC1, JMJD1C, EML1, CENPE, ZNF682, VLDLR, LYPD1, CH25H, LY75, SLC16A7, ZNF711, PCSK1, RASSF8, WNT8A, GSAP, HERPUD1, ADGRV1, ESYT2, NRIP1, PLXNC1, CREB5, NR5A2, VSNL1, ANOS1, SHISA3, ARHGAP24, CDH11, RASSF4, PTGR3, RARB, RIN2, SKAP2, SERPINE2, NEFH, ME1, SLC38A4, HMGCS1, DKK4, TFAP2A, TRH, PDLIM3, PSMA5, NASP, ETV4, CFAP97, HOXA5, CNTN1, ATP1B3, ZNF430, ANKRD37, DAZL, LAMP5, ADGRG6, CACNA2D1, PAQR9, PGK1, H1-4, DUSP4, GPM6A, PRTG, SLC1A2, G3BP1, KIF1A, ALG10B, PLEKHA2, RTKN2, KLF4, KDR, SOX2, S1PR3, MYCT1, ST6GAL2, TET2, VCAN, CPM, MAMDC2, TAFA2, OSBPL8, CEBPB, TMCC3, ZNF681, OTX2, BRIP1, MMP16, MEGF10, TFPI2, VMA21, NLGN1, MAFB, SPP1, IFI16, NANOG, DLG1, TMTC3, FLT1, FST, TBC1D32, PDZRN3, PRRX1, MED18, TSGA10, TMEM170B, RET, TPR, MT1X, MT2A, PLCL2, BCL6, FZD10, MACC1, RASEF, LAMP3, MORF4L2, IRX1, OPRK1, SHISA2, KMT2A, NUCKS1, DSC2, AREG, DHRS2, DPP10, ZNF75D, RSRP1, GABRA5, FGF4, SKIC3, TRIM22, CHST15, GTSF1, RORA, DSEL, SMG1, SCIN, ST8SIA4, FOXP2, SLITRK5, GDF15, MT1H, SLC16A3, INHBE, MICU3, PRDM5, SCNN1G, CCDC186, KIF26B, RBMS3, COLEC12, MAP9, RORB, SFN, PIK3C2A, KRT38, PRKAA2, HTR1D, XK, AURKA, ZFPM2, LACC1, SH2B3, ELOVL2, PLAGL1, FAM167A, VWA5B1, DNAJC15, PYY, TCAF1, FOXA2, PAG1, GAL, TNF, EEF1D, TRDMT1, TBX3, LRRC3B, MT1E, CENPF, HINT3, FOXG1, TSC22D3, DDIT3, CYP26A1, RAB30, SERPINE1, LCK, OGFRL1, FGF21, SLC30A1, NKX1-2, ACTG2, ZNF91, BMP2, HOXA3, IGFBPL1, RAB39B, SLC18A2, API5, LRAT, MFAP3L, GEN1, AFF3, CLCN5, RHOB, TAGLN, SFPQ, CTH, SP8, C5orf24, TTC39B, DST, CDK1, TRIM9, EDNRB, ZNF117, RSF1, WDR17, HNRNPU, ZNF480, LHFPL6, ZIC1, REL, ZNF107, STOX1, PRICKLE1, FILIP1L, PAPLN, SULF2, SYNE2, IER3, TNFRSF19, VPS13A, IGFBP3, HTR7, WDHD1, H1-2, NAA30, B3GALT5, UBE2D3

Column: tx1c00392_si_002.xlsx-Entinostat-ZNF503
Caption: tx1c00392_si_002.xlsx
Genes (627): HOXA5, NCKAP1, JUN, FUT9, FANCB, PLCL2, H1-2, CXCL14, CTCFL, PDZRN3, BOD1L1, FGF4, RET, COLEC12, ALG5, ENC1, MMP16, DLGAP1, ETS2, RASSF8, LIX1, IFI16, PRKCB, TMEM150C, ZNF91, ACSL1, GLB1L3, FEZ1, INHBE, ABAT, BMP2, MYRFL, JDP2, AURKA, PMCH, PIK3C2A, ME1, LEF1, HMGCS1, ARRB1, STC1, DSC2, EML1, KNL1, SP5, HOXD1, ETV5, ESCO1, NANOG, VEGFA, PGAP1, KDR, TMF1, LTN1, BCL6, ZEB2, C11orf96, ABCG1, SLIT2, ACTG2, MSX1, RUNDC3B, TAC1, RBMS3, SEMA6A, TNMD, TSC22D3, CBL, NCAM1, RTKN2, TEX15, HAS3, GABBR2, RUFY2, FAM76B, VWA5B1, FAR1, TMEM170B, NR5A2, ID1, LIFR, TMEM268, ZNF681, RAB39B, ATP6V0E1, PRRX1, HEATR1, FOS, KIF14, PRR14L, JMJD1C, PLAT, MAP7D2, GREB1L, CLDN11, PTCHD1, AGTPBP1, SFN, SKIDA1, SLC30A1, FAM111B, PANK2, SLC1A2, CDX2, TTC29, ZFPM2, DNAJC21, NASP, ADGRV1, FLT1, NAALAD2, ATF5, UNC5A, RSPO3, RBM41, LEFTY1, VLDLR, SULF2, BRCA2, DUSP5, ATRX, ZNF430, MATN3, TFAP2A, DAZL, PHACTR2, CLGN, UBE2QL1, TBX3, CH25H, STMN2, PHLDA1, FZD3, NSL1, EED, FGF8, TMEFF2, ANXA1, LRCH2, DST, STOX1, CHAC1, ZNF770, CUZD1, SECISBP2L, PCSK9, BOLA2, NRXN1, CHD9, LAMP5, SPRY4, FAM167A, RPL37A, ZNF480, NPL, NKTR, FBXO22, LAMP3, EOMES, DDX6, TTC39B, H1-4, GEN1, FBLL1, VSNL1, COL6A1, ZNF682, MAP2, LY6G6D, MEIOC, ARX, WDR17, VPS13A, ZNF703, CHST15, PRICKLE1, AREG, CENPE, PATJ, HEY1, YBX3, TNFRSF19, DMRT1, RORB, GABRB2, JCAD, BNC2, NFE2, PCDH8, H1-3, PPFIBP1, SLC16A3, RPAIN, PPP1R3B, PRRC2C, PRDM5, EPAS1, CTHRC1, ALG10B, SMC6, SUPT16H, HTR7, VDAC3, CCDC186, PRNP, SYNE2, HHEX, ATP1B3, DDIT4, CSRNP3, FZD1, OGFRL1, TMTC3, HEATR3, TMEM33, LRRC2, MYC, SKIC3, MEIS2, ZIC1, SHISA2, UNC93A, IL15, B3GALNT1, API5, MT1H, DUSP6, HOXB2, TRIB3, RBM24, ACKR3, CDX1, OSBPL8, REL, TRMT10A, DLG1, PDLIM3, EEA1, IGFBP7, THAP9, TNF, SERPINE2, FOXA2, ZMYM2, ST8SIA4, CALCA, ST6GAL2, KIF26B, FGF2, FGF21, SOX3, SMG1, METTL9, CXCR2, THRB, MECOM, NODAL, CDH11, CBX4, FGF19, DUSP4, SMARCA2, TAGLN, LHFPL6, ALDH1L2, ERI1, ETS1, GDF3, ARHGAP29, CCDC88A, TWIST1, PHLDA2, PSMA5, HAS2, DIS3, FSD1L, MYO5B, INSM1, RSRP1, FOXP2, TNFAIP6, L1TD1, SREK1, B3GNT7, CST1, CRYBG1, DLX5, CACNA2D1, MAMDC2, CCDC18, RPL14, HERPUD1, VWDE, FGF18, HOXA3, MICU3, NIPBL, ETV4, NAA30, PCDH18, PCDH7, SLITRK5, ANOS1, FILIP1, DDX17, PNISR, STYX, MT2A, ZNF311, GBX2, SLC12A1, ZNF711, SOX2, SLC39A8, LRAT, CDK1, ACTC1, SH2B3, HTR1D, LYPD1, HOXB3, CALCR, MYCT1, EGFL6, SFRP1, IKZF2, SELENOP, KMT2A, TLE4, RAB3IP, CD44, LRRC3B, ABCA1, CTH, EIF4G3, CXCL6, IFRD1, SKAP2, TET2, LRATD1, PCK2, ZFR, SLC1A4, DKK4, KRT19, ADGRG6, RIN2, MORF4L2, KCNT2, NRIP1, KCTD16, IL17RD, LPAR4, RAC1, SFRP2, CNTN1, PLAGL1, GOLGA4, GPR83, PLEKHA2, NRXN3, TENM2, SOCS1, RORA, NKX1-2, SHISA3, KLF4, PTGR3, ARHGAP24, G0S2, MAFF, WDHD1, ARHGAP5, SOX9, ACTA1, DPP10, EDNRB, AKAP9, PRKAA2, SATB2, PARL, SLC38A4, ANKRD37, FOSL1, GDF15, GABRA5, ABHD12B, DSEL, ZFP64, ARID5B, SLC25A13, GAL, SPRY2, MDM2, GADD45G, LPAR6, PNMA2, DYNC1I1, ETV1, RPS11, FILIP1L, SLITRK4, CYP1B1, LCK, CCT4, STC2, PROX1, IGFBPL1, PAPLN, NIBAN1, TNFSF9, MT1X, FGD4, ZNF638, TNFRSF11B, S1PR3, RBAK, THBS1, DHRS3, RSF1, SEMA3C, TAFA2, PITX2, DDIT3, TAP2, ZNF117, NFE2L3, CFAP97, FZD10, MAFB, TM6SF1, SYT1, SERPINB9, ASPM, HUNK, RABGAP1L, BCLAF1, DNER, CDA, NTRK2, FSTL5, MSX2, ZDBF2, JAKMIP2, CDK6, HOXA1, RIT2, DNAJC15, RGS16, DKK1, CCN2, DIO2, AFF3, ANKLE1, DHRS2, HOXB1, ZNF385C, AKR1C3, BDP1, NLGN1, UBE2D3, PUS7L, NEK3, WNT5A, UTRN, KLHL14, SPP1, WNT5B, DACH1, EDAR, ZCCHC7, CNTNAP2, CEBPB, AFF4, HPGD, SCD, KRT38, PRSS35, AP1AR, WNT8A, GNAL, CFAP96, MED18, SFPQ, PLXNC1, GSAP, TSHZ1, MFAP3L, CLMP, HINT3, KIF21A, TTC3, TBXT, MBNL3, RBM20, HOXB8, MEGF10, SLC7A11, PCDH10, ID4, LIMCH1, MRPS15, SMCHD1, MOBP, CFAP95, ARMH4, SMIM10L2A, SMIM43, TMT1A, LIN7A, PGK1, ERVH48-1, XK, TRH, LMO3, PRELID2, PAQR9, RASSF4, CEP290, SLC16A7, ATP6V0A4, NHLH2, HRK, AFDN, ESYT2, MACC1, NRK, RHOU, EEF1D, CCL26, ZDHHC21, PAX3, GPM6A, DMXL1, EGR1, FAM162A, ST8SIA1, CYP26A1, ELMOD1, MPPED2, DLX6, NUCKS1, TAFA4, CALB1, FST, HNRNPU, TRIM2, OTX2, GATA4, MANEA, G3BP1, NEFH, LMO2, APELA, LEFTY2, GULP1, FAT3, SSTR1, RGMB, TIMP3, FGFBP3, P2RY1, PRTG, MARS1, FAM13C, PAWR, MT1M, VGLL3, PREX2, CHD2, WIF1, OPRK1, C5orf24, RHOB, FBXL13, STON2, MKX, CXCR4, B3GALT5, THBS2, CCDC92, VMA21, TCAF1, CHML, ANXA3, SCNN1G, ZBTB10, EIF5B, GAD1, KIF1A, APOBEC3B, ZNF75D, RARB, VIL1, IRX1, PHLDB2, CLCN5, PRDM1, LZTS1, DUSP9, PNN, TPR, ADAMTS18, MINDY2, DESI2, WDR72, TBC1D32, RESF1, WLS, FBXL14, RERG, SAMD4A, POLR3G, ANKRD12, TRDMT1, KLF11, DTNA, IQCH, MIXL1, GAS1, CENPF, WDR76, NEDD9, MZT1, APCDD1, ZNF107, PCSK1

Column: tx1c00392_si_002.xlsx-MethylMerc-ZNF503
Caption: tx1c00392_si_002.xlsx
Genes (647): FAM13C, TNFSF11, SATB2, PAG1, SLC7A11, RUFY2, GATA4, CXCL14, TNFRSF19, ZIC1, GPRIN3, VEGFA, HOXB2, ZNF107, HTR7, ETS1, AREG, JMJD1C, ELAVL3, OSBPL8, B3GALNT1, DHRS3, RGS16, KDR, MDM2, WNT5A, NFE2, B3GNT7, CENPE, MAMDC2, MATN3, THBS1, TBC1D32, CDA, MAFF, MSX1, ACSL1, PRDM1, HUNK, BCLAF1, ANOS1, EGR1, BCL6, BDP1, HNRNPU, DTNA, NANOG, KIF26B, DAZL, TAFA4, VPS13A, VGLL3, VSNL1, STON2, GEN1, LAMP3, SYT1, MANEA, SMIM10L2A, MMP16, DUSP5, CALCB, CTCFL, NPL, LPAR6, PNN, WDHD1, RBM41, ASPM, LCK, JUN, PHLDA1, TTC3, WDR17, DCLK1, MAP9, FGFBP3, LY75, FOXP2, PGK1, PITX2, FGF18, MSX2, MED18, FST, LRRC3B, HEY1, ZFR, IGFBP7, TRIM22, IFRD1, EML1, TMCC3, SERPINE2, TNMD, PLAT, REL, SSTR1, TAP2, API5, GNAL, MIXL1, PHLDA2, LEF1, LIX1, HTR1D, B3GALT5, RABGAP1L, ZNF770, ESCO1, SLC18A2, HEATR3, ZDHHC21, MFAP3L, VMA21, ARX, CUZD1, PAPLN, HS6ST2, MRPS15, HSPA2, SHISA2, SEMA6A, CFAP97, TAFA2, MORF4L2, PRSS35, TFAP2A, RORA, RASEF, N4BP2, DLX5, NKX1-2, SFRP1, SLC38A4, CHD9, ANXA1, ZNF75D, CDK6, SPP1, APOBEC3B, DIO2, SKIC3, SP5, PLA2G4A, PRRC2C, NCAM1, SERPINB9, MT1H, ALDH1L2, CCR7, SLC12A1, SLC1A4, AQP3, PPP4R4, CLCN5, NSL1, RAB39B, PIK3C2A, MT2A, DDIT3, VWA5B1, S1PR3, ENC1, ZNF385C, TENM2, EEA1, ARHGAP29, GLB1L3, HMGCS1, ST6GAL2, FAM111B, ID1, RHOB, ACTA1, ADGRV1, PLXNC1, PSMA5, PLAAT1, WNT5B, ATF5, PCDH17, SREK1, GTSF1, ZNF91, C5orf24, ELMOD1, CHST15, KLHL14, ADAMTS18, ATP1B3, UBE2D3, DPP10, NEK3, JCAD, KNL1, RIN2, ID4, PCDH8, GAS1, DNAJC15, PCK2, GULP1, SMG1, FANCB, DLX6, DKK1, ZMYM2, NRXN1, OPRK1, DMXL1, XK, CBL, FBXL13, GAL, HOXB8, HOXD1, PUS7L, TMF1, AKAP9, LYPD1, GADD45G, LEFTY2, CNTNAP2, RAB30, STMN2, IRX1, NEFH, DLK1, GUCY1B1, SP8, MT1G, MT1X, FBXO22, TNFAIP6, HAS2, PPFIBP1, CCN2, TNFRSF11B, APELA, ZNF117, MKX, DHRS2, CBX4, PNISR, PAX3, CDH11, NEDD9, SERPINE1, WNT8A, HOXA1, KIF21A, ADGRG2, NR5A2, CRYBG1, PRR14L, NTRK2, MBNL3, ATRX, CTH, KIF1A, CHAC1, LRAT, ME1, TSHZ1, L1TD1, RET, IGFBPL1, ELOVL2, DST, LIMCH1, ATP6V0A4, FILIP1, BMP2, PRDM5, SOX3, AP1AR, LZTS1, KIF14, H1-4, G0S2, HOXB3, TM6SF1, KLF4, NEFM, METTL9, ANXA3, UNC5A, EPAS1, STC2, ERI1, ZNF638, EIF5B, EPHB1, PTGR3, ABHD12B, ST8SIA4, FAM76B, CNTN1, NCKAP1, INHBE, SMCHD1, PCDH7, MGARP, CYP26A1, NLGN1, TMTC3, RSPO3, ETV1, RBM20, CCDC186, TMEM170B, CCNA1, PGAP1, CDX2, PCDH18, PANK2, VIL1, ETV4, LTN1, RAC1, SLC10A4, PLEKHH2, SCIN, PRELID2, RSRP1, MAFB, MT1HL1, MOBP, LMO3, FOXG1, FGF21, RERG, CHD2, HHEX, SKAP2, PRKCB, THAP9, CCL26, VWDE, CYP1B1, TET2, SLC25A13, UNC93A, SLC16A3, TSC22D3, ACTC1, SUPT16H, PLK2, FOXA2, MAP2, TMEM150C, PCSK9, PATJ, GATM, INSM1, NHLH2, SOX2, ZNF430, TNFSF9, DDX6, CEP290, PRTG, CLGN, FSD1L, DKK4, TAC1, SLC1A2, VCAN, ZCCHC7, CCDC18, NKTR, PLEKHA2, CCT4, TLE4, ZNF711, DUSP9, NIPBL, ST8SIA1, GAD1, IER3, RPL37A, ZNF682, TSGA10, EEF1D, IKZF2, MEIOC, EDAR, ZDBF2, CTHRC1, CD44, SYNE2, NAA30, WDR72, RORB, PYY, ZNF703, PNMA2, MICU3, DMRT1, WIF1, ACKR3, THRB, CDK1, CENPF, GABRB2, ARRB1, SLC30A1, CLMP, AFDN, HINT3, TPR, DLG1, PDZRN3, FGF4, PREX2, ZEB2, VLDLR, CADM2, MEIS2, COL6A1, DYNC1I1, FGF19, MACC1, TTC29, ZNF718, ADGRG6, DUSP4, CXCR4, PRRX1, PHLDB2, DNER, RBAK, ANKRD37, FSTL5, TRIM9, LY6G6D, TFPI2, APCDD1, AMIGO2, PTGER4, ETV5, MPPED2, RPS11, ZNF311, GSAP, NAALAD2, PCDH10, SAMD4A, SPRY2, AURKA, HPGD, STOX1, TNF, AKR1C3, EOMES, SLITRK4, FUT9, ABCA1, ZNF480, MYC, LIN7A, ARMH4, RTKN2, FILIP1L, SMARCA2, FAR1, G3BP1, PLCL2, NODAL, CDX1, FLT1, EED, NRK, FOSL1, SLC16A7, LRCH2, MEGF10, HAS3, KMT2A, SCNN1G, ZNF681, KRT38, C11orf96, HERPUD1, EPHA4, TAGLN, ZFPM2, YBX3, WLS, GREB1L, RASSF4, BRIP1, NPTX2, CFAP96, EIF4G3, TRIB3, TRH, VDAC3, MYCT1, PRKAA2, SFN, H1-2, AFF3, LEFTY1, CCDC88A, FZD3, HOXB1, EDNRB, LRATD1, MZT1, LPAR4, SPRY4, FGD4, SFPQ, AGTPBP1, ARID5B, PHACTR2, ERVH48-1, GABBR2, PRICKLE1, TBX3, CALCR, TEX15, TIMP3, CEBPB, RBMS3, IFI16, JAKMIP2, GADD45B, OTX2, DESI2, RASSF8, BOD1L1, LAMP5, SHISA3, SLITRK5, RESF1, SMIM43, FAM167A, SOX9, SH2B3, DSEL, FOS, ANO4, HEATR1, BOLA2, GPM6A, ABCG1, KCTD16, DACH1, RBM24, IGFBP3, PDLIM3, NUCKS1, CXCL6, SEMA3C, MT1E, IQCH, SELENOP, CCDC92, CPM, EGR3, GABRA5, SKIDA1, CACNA2D1, ESYT2, RSF1, CALCA, MAP7D2, RGMB, PLAGL1, LAYN, OGFRL1, FBXL14, DUSP6, THBS2, LIFR, GDF15, DDX17, GPR83, GDF3, CLDN11, ARHGAP24, GOLGA4, CH25H, SULF2, TBXT, MYRFL, STC1, COLEC12, CXCR2, DSC2, CFAP95, MINDY2, GPAT3, IL17RD, P2RY1, RPAIN, FZD10, UBE2QL1, ABCG2, NIBAN1, PCSK1, SOCS1, PROX1, SLIT2, ZBTB10, FGF8, RAB3IP, CALB1, LHFPL6, HRK, FEZ1, H1-3, PAQR9, RARB, LRRC2, FZD1, FAT3, SFRP2, HOXA5, HOXA3, ACTG2, RUNDC3B, TMEFF2, CST1, CREB5, PPP1R3B, NRIP1, PAWR, TWIST1, NASP, BHMT, DDIT4, EGFL6, PLPPR4, ALG10B, FGF2, ANKRD12, STYX, IL15, NRXN3, ABAT, NFE2L3, AFF4, KRT19

Column: tx1c00392_si_002.xlsx-Lithium_Chloride-ZNF503
Caption: tx1c00392_si_002.xlsx
Genes (644): TNMD, ABCA1, MAP7D2, AKAP9, DNAJC15, IRX1, WDHD1, BOLA2, HOXD1, CDK1, THAP9, IGFBP7, GDF15, RSRP1, L1TD1, ZNF430, PCDH10, GPRIN3, LPAR4, PRDM5, LEF1, VCAN, SCNN1G, ID4, TBC1D32, HTR7, ANOS1, UBE2QL1, THRB, STMN2, ALDH1L2, IFI16, SERPINE2, CFAP96, ASPM, WLS, HAS2, CLMP, VWDE, FAM162A, RORB, P2RY1, GREB1L, PGK1, STOX1, PITX2, PUS7L, MT1G, PTGR3, WNT8A, CLCN5, OGFRL1, NAALAD2, FOS, DPP10, ANXA1, CTHRC1, RABGAP1L, CRYBG1, KLF4, ATP6V0A4, VPS13A, SLC38A4, FOSL1, PANK2, PCDH19, MOBP, GABRA5, WDR17, SKIDA1, BCL6, ZNF718, AURKA, HTR1D, PYY, RBMS3, CH25H, TRMT10A, RIN2, CCN2, LPAR6, CCDC92, ELMOD1, PLEKHA2, HOXA1, RUNDC3B, APOBEC3B, LACC1, CDK6, KIF26B, MFAP3L, PRICKLE1, SMC6, FSD1L, TNFRSF19, DMRT1, GULP1, PTGER4, EOMES, VSNL1, CTH, RORA, GDF3, BCLAF1, HPGD, NAA30, CCR7, RESF1, PLA2G4A, MECOM, CHD2, MAFF, TNFSF9, NRK, PRDM1, SOX2, TAFA2, TAC1, PGAP1, ARX, TRIM22, EED, API5, GPM6A, ZNF703, MEGF10, ATP1B3, SOX9, MSX2, ADGRV1, PRRX1, HHEX, HAS3, PCDH8, GABRB2, N4BP2, ZEB2, MT1HL1, IL17RD, CDX1, TFPI2, PDZRN3, PRELID2, TM6SF1, TSHZ1, SLC16A7, PPFIBP1, UNC93A, PARL, ME1, MYRFL, SEMA3C, MEIS2, ZNF638, LAMP5, SFN, SFRP1, THBS2, RPL37A, SUPT16H, TTC3, ID1, LY6G6D, DKK1, SFPQ, ARMH4, CALB1, RBM20, CLDN11, BRIP1, AFF3, TNFRSF11B, AREG, STYX, TMEFF2, GPAT3, MBNL3, ARRB1, DDIT4, SMCHD1, THBS1, LRRC2, TSC22D3, ZCCHC12, LRATD1, ZMYM2, EML1, SMIM10L2A, ZFR, SULF2, PAWR, NTRK2, PATJ, PIK3C2A, ZFPM2, PRR14L, VEGFA, SKIC3, PSMA5, SLC16A3, MDM2, LRAT, PLXNC1, INSM1, DAZL, LHFPL6, DUSP6, DTNA, COL6A1, MZT1, WNT5A, GOLGA4, ST6GAL2, ZNF385C, DACH1, GATM, DDX17, RET, FGF8, FILIP1L, CCT4, VGLL3, RASEF, DUSP9, MT2A, PHLDA2, FGD4, CEP290, PRKCB, PCSK9, NIBAN1, CEBPB, TNFSF11, FBXL14, SYNE2, HOXA3, LIX1, FGF21, SECISBP2L, NPL, LRCH2, ITGA4, VWA5B1, H1-3, CCNA1, BMP2, RARB, SLC7A11, NRXN3, HUNK, FAM167A, PAPLN, ZNF682, APCDD1, VLDLR, MACC1, CHD9, MT1H, CXCL14, PROX1, NLGN1, ZNF480, HRK, TMEM150C, MAMDC2, ZCCHC7, EGR3, NASP, NSL1, DHRS3, REL, ELOVL2, SLITRK5, LIFR, HOXB2, TMEM170B, MICU3, APELA, RSF1, ALG5, ABCG2, PLEKHH2, SSTR1, CD44, JCAD, PDLIM3, TRIB3, ZIC1, ENC1, FZD1, DDX6, ABCG1, SH2B3, PCDH7, KMT2A, NPTX2, YBX3, RGMB, ESYT2, FBXL13, MIXL1, KRT38, FAM13C, RERG, EGFL6, ANO4, VMA21, MYC, OPRK1, RBAK, SKAP2, LIN7A, EGR1, VIL1, TTC29, ERVH48-1, G0S2, UBE2D3, H1-4, CTCFL, ZNF91, GNAL, CLGN, NEK3, EDNRB, CCDC18, CXCR4, CCL26, B3GALT5, SMARCA2, MT1X, RPAIN, AMIGO2, NR5A2, LTN1, RBM24, VDAC3, KIF1A, CDX2, INHBE, PLAGL1, CHAC1, ELAVL3, WNT5B, SERPINB9, TMF1, FGF19, PAG1, TRIM9, SREK1, CXCL6, ABAT, SP5, HOXB8, DNER, ZDBF2, SATB2, ABHD12B, MANEA, IGFBPL1, TLE4, ZDHHC21, GAD1, GSAP, PNISR, ETS1, COLEC12, OTX2, NRIP1, SERPINE1, FOXP2, EEF1D, DLK1, STC1, LCK, WDR76, HNRNPU, EPAS1, PRSS35, TRH, CENPE, HOXB3, SHISA2, HOXB1, ACSL1, SAMD4A, JUN, NIPBL, KCNT2, ESCO1, GUCY1B1, UNC5A, DLX5, PLPPR4, ZNF311, MPPED2, H1-2, TMTC3, IQCH, CENPF, IER3, STC2, TAP2, ST8SIA4, RAB39B, HEATR1, ETV1, HERPUD1, SCIN, ARID5B, TIMP3, ARHGAP29, MINDY2, NKTR, PNN, NKX1-2, SHISA3, DUSP5, DLG1, FGFBP3, RASSF8, PPP4R4, DDIT3, TAFA4, FAM76B, CST1, DCLK1, ALG10B, SLC1A2, EPHB1, PHLDA1, CACNA2D1, TPR, RSPO3, FGF4, SMIM43, PHLDB2, DESI2, DUSP4, CALCA, CNTN1, HSPA2, ZNF681, ZBTB10, NFE2, MAP2, TENM2, GLB1L3, BHMT, SEMA6A, AQP3, FUT9, DSC2, FAR1, MT1M, PHACTR2, FEZ1, RASSF4, KNL1, ANKRD12, FOXG1, NEFH, NHLH2, RBM41, LMO3, SMG1, KLHL14, PREX2, CBX4, EEA1, TBXT, PCDH17, EIF5B, LEFTY2, LAMP3, CBL, ERI1, ADAMTS18, ZNF75D, BOD1L1, PAX3, OSBPL8, FAT3, DHRS2, PNMA2, SYT1, MSX1, PCDH18, DLX6, RTKN2, HS6ST2, TWIST1, CNTNAP2, KDR, ADGRG6, TMEM33, RUFY2, SPRY2, TRDMT1, ATRX, RPL14, SLC1A4, LY75, KIF21A, MKX, ZNF770, RAB3IP, TMCC3, ADGRG2, AP1AR, MED18, NFE2L3, ARHGAP24, SPP1, WIF1, RHOB, MAFB, EDAR, FZD3, CCDC88A, MT1E, BDP1, PPP1R3B, SLC10A4, SPRY4, STON2, CALCR, FBXO22, SLC30A1, CYP1B1, TBX3, FGF18, CUZD1, DKK4, MORF4L2, PLAT, SFRP2, DSEL, ETS2, GPR83, SP8, LZTS1, IL15, NCKAP1, MMP16, CHST15, GAL, ZNF107, ATF5, ETV5, ACTG2, EIF4G3, S1PR3, TCAF1, PCSK1, B3GNT7, MEIOC, B3GALNT1, AGTPBP1, CCDC186, G3BP1, LYPD1, TEX15, RAC1, DST, DIO2, KIF14, MGARP, TNFAIP6, EPHA4, ZNF345, AFDN, TNF, FZD10, C11orf96, FLT1, FGF2, AFF4, ANKRD37, SOX3, FST, NODAL, SLC18A2, MAP9, FOXA2, CDA, HEATR3, CFAP97, RPS11, DYNC1I1, GEN1, FAM111B, CYP26A1, HINT3, CFAP95, PRRC2C, SLC25A13, NUCKS1, TAGLN, LIMCH1, MRPS15, METTL9, KRT19, DMXL1, CPM, PLCL2, JMJD1C, ACTA1, ACKR3, KCTD16, GABBR2, XK, GATA4, AKR1C3, NCAM1, WDR72, LEFTY1, RAB30, TFAP2A, RGS16, SLITRK4, ST8SIA1, NEDD9, ZNF117, ZNF711, MATN3, SLC12A1, NANOG, PRTG, FILIP1, CDH11, NRXN1, GTSF1, MYCT1, NEFM, ETV4, PCK2, HEY1, FSTL5, IGFBP3, LRRC3B, PRKAA2, GADD45G, HOXA5
